Gene lists read by software from the paper's tables and supplementary files (Rummagene). Names were converted to human gene symbols, whatever the organism studied; row order is not kept.

Genes (11): FASN HMGCR LPCAT1 SREBF1 ABCA1 ACLY ACSL1 MGLL SCD ACSL4 ACAT1
Column: antioxidants-14-00201.nxml-Table_1-Gene

Paper: PMC11851681
